Paper: PMC4430871
Gene lists read by software from the paper's tables and supplementary files (Rummagene). Names were converted to human gene symbols, whatever the organism studied; row order is not kept.

Column: 12864_2015_1471_MOESM10_ESM.xlsx-Conserved_intragenic_precursors-Unnamed_5
Genes (38): ABCF1, CHM, CHPF2, COL27A1, CTDSP1, CTDSP2, CTDSPL, EML2, FGF13, FOCAD, GABRE, HNRNPK, HUWE1, IGF2, KLHL3, LMTK1, LPP, MCM7, MEST, NFYC, NSRP1, PANK1, PANK2, PTK2, R3HDM1, RAB3GAP2, RCL1, RNF130, SLIT2, SMC4, SREBF2, TMEM164, TMEM245, TRPM1, TRPM3, WDR82, WWP2, ZRANB2

Column: 12864_2015_1471_MOESM10_ESM.xlsx-Conserved_intragenic_precursors-Unnamed_17
Genes (38): ABCF1, CHM, CHPF2, COL27A1, CTDSP1, CTDSP2, CTDSPL, DGCR8, EML2, FGF13, FOCAD, GABRE, HNRNPK, HUWE1, IGF2, KLHL3, LMTK1, LPP, MCM7, MEST, NFYC, NSRP1, PANK1, PANK2, PTK2, R3HDM1, RAB3GAP2, RCL1, RNF130, SLIT2, SMC4, SREBF2, TMEM164, TMEM245, TRPM1, TRPM3, WWP2, ZRANB2

Column: 12864_2015_1471_MOESM10_ESM.xlsx-Conserved_intragenic_precursors-Unnamed_23
Genes (39): ABCF1, CHM, CHPF2, COL27A1, CTDSP1, CTDSP2, CTDSPL, DGCR8, EML2, FGF13, FOCAD, GABRE, HNRNPK, HUWE1, IGF2, KLHL3, LMTK1, LPP, MCM7, MEST, NFYC, NSRP1, PANK1, PANK2, PTK2, R3HDM1, RAB3GAP2, RCL1, RNF130, SLIT2, SMC4, SREBF2, TMEM164, TMEM245, TRPM1, TRPM3, WDR82, WWP2, ZRANB2

Column: 12864_2015_1471_MOESM9_ESM.xlsx-Feuil1-Unnamed_5
Genes (214): ABCA2, ABCF1, ABL1, ACTR3B, AFF1, ALDOA, ANKRD6, AP1G1, ARHGAP27, ARHGEF7, ARL10, ASPSCR1, ATP2C2, ATP6V1C2, ATRNL1, BCL11B, BCR, BICC1, BICRAL, BRD4, BUD23, CAPN5, CAPN8, CCDC12, CCPG1, CDH7, CDK13, CEP350, CGN, CHCHD3, CHD2, CHKA, CHM, CLSTN1, CLSTN2, COL27A1, CORIN, CRACR2A, CREB3L1, CSRP2, CTDSP1, CTDSPL, DGCR8, DHX30, DLG5, DMXL2, DOCK4, DOCK5, DROSHA, EIF3A, ELP3, EML2, EML6, ERBB2, ERCC3, ESRRG, FAM171A1, FAM78B, FANCM, FASTK, FBXO25, FHOD3, FN1, FOCAD, GABRE, GALNT7, GAREM1, GFRA1, GPAT4, GPSM2, GRIA3, GSK3A, GTF3C5, GUCA1B, HDAC7, HIP1, HMGXB3, HOXB5, HUWE1, IARS2, IGF2, INPP4B, ITGB4, ITPR2, JAG1, JMJD1C, KIDINS220, KLF7, KLHL3, LAT, LBR, LMTK1, LPP, LRCH1, LRRC45, LRRC8D, MAGI1, MARCHF10, MCM7, MDN1, MED27, MEST, MLXIP, MPDU1, MRTFB, MTX2, MTX3, MUL1, MYO9A, NASP, NFKBID, NFYC, NKAIN2, NKX2-6, NOL4, NONO, NOP56, NRXN3, NSRP1, NTN4, NTRK2, NUDT18, OCLN, PANK1, PANK2, PARD3, PDCD4, PECAM1, PGAM5, PGGT1B, PIGR, PLCB3, PLEKHG5, POLR2B, POLR3E, PPP6R1, PRMT3, PSMD3, PTGR2, PTK2, PTPRM, PTPRN, RAB3GAP2, RALGDS, RBM19, RBM33, RCL1, RFC1, RGL1, RIN1, RORA, RPLP2, RPRD2, RPS12, RPSA, RSPO2, RYR3, SBNO2, SCYL3, SDHA, SEC24C, SESN3, SLC35E1, SLC38A11, SLC38A3, SMARCD2, SMC4, SMYD2, SNAPC1, SON, SREBF2, SRRM2, STK32A, TAF6L, TBC1D22B, TCF7L2, TECTB, TGM1, TLL1, TLN2, TM9SF1, TMEM164, TMEM245, TMEM63B, TNS1, TOPORS, TRANK1, TRDMT1, TRMT1, TRPM1, TRPM3, TSGA10, TSPAN18, TTC7B, UBAP2L, ULK1, UNC13D, USF3, USP20, VLDLR, VWA8, VWC2, WARS2, WASF3, WDFY2, WDR44, WDR82, WWP2, XYLT1, ZC3H7B, ZNF518B, ZNF521, ZNF827, ZRANB2
